Paper: PMC11880398
Source: Rummagene, which extracts columns of genes from supplementary tables. Genes are given as human symbols even where the study used another organism, and not in the table's order.

Column: 41467_2025_57465_MOESM3_ESM.xlsx-Supplementary_Data_1-Unnamed_1
Genes (192): GADD45G UBC SOD3 SMPDL3A CFD IFITM3 NICOL1 PLPP1 POMP CCL11 BMP4 AP3S1 EMILIN1 RGS10 IGFBP5 CALM2 ATP5MF NID1 HES1 EDNRB OST4 SLC25A5 ELOB TSHZ2 NAP1L1 APOE APLP2 TMEM176B DCN NDUFB8 SOX4 TSC22D3 HSPA1A POLR2L S100A13 CTSC LAPTM4A SERTAD1 SRP14 ATOX1 MMP2 GMFG ID3 RPS10 IL6ST C1S PPP1R14A RPLP0 SLC25A3 DYNLT1 CTSK C1R SKP1 RBP1 ID1 PLAAT4 HMGB1 PDGFRA TCIM CDKN1A COL1A2 TSPAN12 F3 VSTM2A BST2 TFPI HMGN2 VCAN PPIB MORF4L1 RPSA2 SELENOM RARRES2 RPL12 ACTB VCAM1 FOS DNAJB1 FOSB SLC38A2 CD63 LIPF RPS12 STAT1 N4BP2L2 POSTN SEC62 JUN HLA-B LSP1 PTN PTGS1 H3-3A TSC22D1 PDGFD COL3A1 GAST PSMA7 FRZB UQCR11 TMSB4X MGLL ADIRF CRIP1 PCOLCE S100A11 AGT IER2 GADD45B PSMA4 TMBIM4 ADM PSME2 PPP1R15A WARS1 QSOX1 CAV1 MFAP4 IFITM1 ENHO RPL17 PLAT SLC2A3 PSMB9 PCDH18 PKIG HSPA1B TMEM176A PSMA2 SNRPB2 RPL39 DDIT4 A2M EID1 SAT1 BSG EGR1 IFI27L2 SPRY1 PTGDS ATP5F1E APOD CPM ITM2B BTG2 GABARAP NBEAL1 FBN1 IRF1 DMKN ALDH2 ZFP36 PLOD2 CIRBP COL1A1 COL6A3 CALD1 NSG1 NR4A1 EDIL3 UBB HSD17B2 ATP5MJ LUM CXCL14 NPC2 DNAJA1 SPARC ATF3 JUNB UQCRQ ATP6V0E1 EIF1 LGALS1 GPX3 COXFA4 UQCR10 SLC25A6 CD9 EEF1D SDC2 COL5A2 EDF1 RAB13 TMSB10 CHCHD2 S100A6 H3-3B ABCA8 RPL28 HLA-A DPT

Column: 41467_2025_57465_MOESM3_ESM.xlsx-Supplementary_Data_1-Unnamed_3
Genes (177): ATF3 EMP1 CXCL2 ERRFI1 HSP90AA1 GSN EFEMP1 GAST GRK5 SLC2A3 SERTAD1 SLC3A2 TCF21 ZFP36 HAAO RPL36A BICC1 HSPB6 GPC3 VASN IGFBP4 PRELP CCDC85B ACP5 RPL17 EGR1 DNAJA1 ECM2 HSP90AB1 ADM ITM2A EGR2 CFH ADD1 SPARCL1 CCL11 VCAM1 GPNMB PMP22 COL8A1 AEBP1 H3-3B CTSC ACTB IRF1 GAS6 PLSCR4 GABARAP SELENOP GUCY1A1 IER3 JUNB ADD3 FXYD1 IER2 OMD SFRP2 JUN ADAMTS1 IGFBP7 TUBA1A EBF1 HSPA1B PID1 PLK3 CXCL1 SPSB1 FBLN5 MAFF C3 DCN MGP UAP1 DNAJB4 PLPP3 C7 ABL2 PIM1 THBS2 NFKBIZ BAG3 MRC2 C1orf54 NR4A1 CFD BTG2 TNXB NPDC1 PDGFRB DNAJC1 CCL2 GNG11 COL14A1 C11orf96 PDLIM3 FMOD DNAJB1 CPE SLC25A6 GSTT1 PLPP1 RPS4Y1 SLC25A3 FGF7 DAB2 DNAJC3 ID3 HSPA1A NFKBIA KDM6B CHCHD2 THY1 ABI3BP CDKN1A ACTG1 QSOX1 SRM ASPN PRRX1 ADH5 ZFP36L1 PLAC9 RPSA2 DNAJB6 SRSF3 HES4 HES1 ADH1B FOS THBS1 SRPX LUM ACTN1 FBLN1 ADI1 SOCS3 HTRA3 MYC TNFRSF12A SLC39A1 HMGN2 EIF1 PPP1R15A CEBPB PODN KLF4 SFRP4 GADD45B THBS4 ABCA8 ACTR10 SMIM26 OGN LMNA NFIB GEM BHLHE40 TMSB4X BGN CSRNP1 CYP1B1 TCEAL7 GLUL CCDC80 NBEAL1 ID2 KLF6 VIM SLC25A5 SMOC2 FOSB IFITM1 JUND ADAM28 RPS27L CCN1 ST3GAL4

Column: 41467_2025_57465_MOESM3_ESM.xlsx-Supplementary_Data_1-Unnamed_5
Genes (197): STARD10 KLF5 UQCR11 CAPN8 CXCL17 WDR1 ANXA10 NQO1 GPX2 STMN1 LAMB3 PRSS8 PCNA ARHGDIB PIGR SMIM24 SDCBP2 NDUFB8 PLAC8 AKR1C3 PSCA LIPH KRT8 LGALS4 RPS14 MSMB ANKRD28 NR4A2 CYSTM1 TSPAN1 ALDH3A1 MOB1A HSP90B1 HERPUD1 TRABD ELF3 CKLF VSIG2 RPS3 KLF6 RAC2 MUC5AC HPGD RHOG MANF COTL1 IL32 RAB11FIP1 SMIM22 RNASET2 ARPC2 PDE4C H2AZ1 VAMP8 SDF2L1 TSPAN8 RPLP1 OCIAD2 BIRC3 FXYD3 SFN TMC5 CYP3A5 GOLM1 LSR AKR1B10 DSP CD74 SVIP ABLIM1 CD52 SULT1C2 HLA-DPB1 RNASE1 ABRACL TMEM243 FOXQ1 FAM3B AKR7A3 BTG1 CD44 KRT18 SRGN AGR3 RGS1 SLC44A4 ST14 SSR3 SPINT1 ISG20 CD37 KRT19 TST SSR4 GPR183 OSTF1 GPRC5A CLDN18 TESC GPSM3 MAPK1IP1L CTSE MLPH EPHA2 CREM FOXA3 HLA-DRA CA2 ENO1 PHGR1 CXCR4 VSIG1 RAB27B ARL14 RPS19 EIF3M RPLP2 NANS CYTIP RPA3 LAPTM5 PDCD4 BUB3 SPCS3 PPP2R5C PTPRCAP HLA-DRB1 CYBA EPCAM GMFG CRELD2 LMO7 RAN TSC22D3 CORO1A REL MAL2 RBM47 GALNT3 EZR MUC1 LYZ YPEL5 AGR2 STK4 ARPC1B COXFA4L3 TNFAIP3 SERP1 FKBP11 HLA-DPA1 SEC11C ELF1 ZNF331 ICAM3 TFF2 TPD52 UFD1 TMEM54 RPL18A IL2RG CDH1 IGLL5 SPINK1 GLRX RPS2 HMGA1 XBP1 S100A14 SPINT2 MT1G CAP1 UBE2J1 C19orf33 SELENOK SDC1 TPM3 S100P LDLR CDK2AP2 EEIG1 GKN2 MUCL3 RPS5 RPS18 GKN1 MZB1 TACSTD2 C12orf75 LCN2 DUSP2 SARAF SLPI UQCC2 TFF1 EFHD2 FXYD5

Column: 41467_2025_57465_MOESM3_ESM.xlsx-Supplementary_Data_1-Unnamed_7
Genes (192): TTLL7 CNP SYNPO2 TUBA1A PLP1 BAG2 RDX SLMAP MYH11 ACTA2 CES1 CIB1 LMOD1 PRNP NCAM1 TCIM SAMHD1 NTM SH3BGRL BPGM PIGT FEZ1 NEXN ERBB3 HSPB1 PFN1 FSTL3 PGRMC1 HHIP EDIL3 TM4SF1 PLS3 PMEPA1 AOPEP PPIC MIMS2 LGI4 CALM2 FMO3 TUBB6 LTBP1 MARCKS ST6GALNAC2 ANXA1 PPP1R12A CSRP1 ALDH1A1 HLA-DRB1 CD55 MATN2 TMSB10 PDIA5 CNN1 POLE4 CLIC4 COL16A1 SPP1 TSPAN11 ITGB1 MIA TGFB1I1 MT2A CALD1 NDRG2 LPP CORO1C CAV1 ADK NRN1 HTRA1 PLEKHB1 PLSCR4 L1CAM KCNMB1 TPM1 ITM2C CAV2 CFL2 TPM4 ACTG1 S100B NPNT ARPC1B PDLIM3 PPP1R12B TGFBR3 PLEKHO1 CDH19 CADM1 RGS5 FERMT2 WFDC2 WFDC1 ILK CMIP RHOC APCDD1 CLU PALLD MAP1B ITGB4 NID1 ENAH RGS16 ANXA5 MYLK VCL DNAJB6 MFAP5 TPPP3 FGFBP2 MYL6 FHL1 MYL9 GPR155 TIMP3 ABL2 MYOT SCCPDH SERPINE2 TPM2 RCN1 COL4A1 COXFA4 OTULINL PLN IGFBP7 MAL COL8A1 MPZ ARHGAP15 CAVIN3 CKB AP1S2 EIF1 CD59 HLA-DPB1 MINDY2 TUBB2B PTN SORBS2 CCN1 SMTN SELENOM FXYD1 S100A10 ANXA2 S100A4 VIM DSTN TCEAL1 SCN7A CD9 SLC22A17 GPM6B GFRA3 COL4A2 PDLIM7 HSPB2 ITGAV PCBP4 PMP22 TIMP2 TAX1BP3 PTCH1 COMT RASSF4 COL9A3 PCDH7 KANK2 NRXN1 GLIPR1 ACTB FBLN2 IDH2 SOSTDC1 CBR1 RCAN1 CRYAB PDLIM4 MSRB3 TSPAN15 PDGFA RHOB NDUFB9 HLA-DRA S100A6 TAGLN FLNA DHRS3 SPARC CAP1

Column: 41467_2025_57465_MOESM4_ESM.xlsx-Supplementary_Data_2-Supplementary_Data_2_The_signature_used_in_this_study
Genes (16): SERP1 HLA-DRB1 HLA-DQB1 IL32 KLF6 RAN HLA-DPB1 PDGFRA HLA-DQA1 CD74 HERPUD1 CD44 ISG20 HLA-DRA HLA-DPA1 SELENOK

Column: 41467_2025_57465_MOESM4_ESM.xlsx-Supplementary_Data_2-Unnamed_1
Genes (14): CXCL11 CCL8 CCL5 CCL21 CCL2 CCL3 CXCL10 IRF5 CXCL13 CCL18 CXCL9 CCL4 CCL19 KYNU

Column: 41467_2025_57465_MOESM4_ESM.xlsx-Supplementary_Data_2-Unnamed_2
Genes (12): CXCL9 CD86 CXCL10 IL6 IDO1 IL1B CCR7 IL1A CD40 CXCL11 CCL5 IRF1
